Paper: PMC8984200
Source: Rummagene, which extracts columns of genes from supplementary tables. Genes are given as human symbols even where the study used another organism, and not in the table's order.

Column: Table2.XLS-Sheet1-Gene_name
Caption: Click here for additional data file
Genes (36): ACP5 ADRM1 ANO3 BCAP31 CALR CNN1 DDX23 DNM2 DRAP1 DRC2 ECSIT ELOF1 FARSA FBXL12 FKBP11 IQGAP3 LAMA5 MAP2K7 NFIX OLFM2 OSBPL2 PCSK2 PIN1 PPP1R10 PPP1R37 QPRT RAD23A RELA RND1 SUV39H1 TBC1D25 TRAPPC5 UBL5 WAS WDR13 WNT1

Column: Table2.XLS-Sheet1-ortholog_name
Caption: Click here for additional data file
Genes (82): ACP5 ADAM15 ADCK5 ADRM1 ANO3 ARAP1 ARMC5 ATP4A BCAP31 CACNA1A CALR CAMSAP3 CBR3 CD209 CHD3 CHD8 CNN1 DCAF11 DDX23 DNM2 DRAP1 DRC2 ECSIT EIF3C ELAVL3 ELOF1 ETV3L FARSA FBXL12 FKBP11 GABBR1 GRIPAP1 GTSF1L INO80E IQGAP3 ITGA10 LAMA5 LIPE MAP2K7 MAPK7 MAZ NFIX OLFM2 OSBPL2 OSGEP PCSK2 PIN1 PLEC PLP2 POLR2A POLR3C PPAN PPP1R10 PPP1R37 PRODH2 QPRT RAD23A RBM10 RDH8 RELA RND1 RNF115 SIGLEC1 SLC22A8 SLC39A7 SLC5A2 SPC24 SUV39H1 TBC1D10B TBC1D25 TBCB TRAPPC5 UBA1 UBL5 VARS1 VARS2 WAS WDR13 WNT1 WRAP53 ZNF646 ZNF653

Column: Table2.XLS-Sheet1-ortholog_ensg
Caption: Click here for additional data file
Genes (83): ACP5 ADAM15 ADCK5 ADRM1 ANO3 ARAP1 ARMC5 ATP4A BCAP31 CACNA1A CALR CAMSAP3 CBR3 CD209 CHD3 CHD8 CNN1 DCAF11 DDX23 DNM2 DRAP1 DRC2 ECSIT EIF3C ELAVL3 ELOF1 ETV3L FARSA FBXL12 FKBP11 GABBR1 GRIPAP1 GTSF1L INO80E IQGAP3 ITGA10 LAMA5 LIPE MAP2K7 MAPK7 MAZ NFIX OLFM2 OSBPL2 OSGEP PCSK2 PIN1 PLEC PLP2 POLR2A POLR3C PPAN PPP1R10 PPP1R37 PRODH2 QPRT RAD23A RBM10 RDH8 RELA RND1 RNF115 SIGLEC1 SLC22A8 SLC39A7 SLC5A2 SPC24 SUV39H1 TAFAZZIN TBC1D10B TBC1D25 TBCB TRAPPC5 UBA1 UBL5 VARS1 VARS2 WAS WDR13 WNT1 WRAP53 ZNF646 ZNF653

Column: fgene-13-833132.nxml--Gene_name
Caption: research reports of these genes, we identified 10 important candidate genes related to keel (**Table 5**)  List of important candidate genes associated with keel bendENSGALG00000047166CALRNFIXACP5CNN1TRAPPC5DNM2MAP2K7WNT1FKBP11RELA
Genes (10): ACP5 CALR CNN1 DNM2 FKBP11 MAP2K7 NFIX RELA TRAPPC5 WNT1
